Paper: PMC9259932
Gene lists read by software from the paper's tables and supplementary files (Rummagene). Names were converted to human gene symbols, whatever the organism studied; row order is not kept.

Column: DataSheet3.xlsx-Supplementary_Datasheet_3-Unnamed_1
Caption: Click here for additional data file
Genes (69): RPL36, RPL29, RPS3, RPL14, RPL28, RPLP2, RPS18, RPS26, RPL19, RPL27A, RPL30, RPS16, RPS25, RPS13, RPSA, UBA52, RPS15, RPL31, RPL10, RPS20, RPL13, RPS11, RPL27, RPS7, RPS28, RPL35A, RPL17, RPL26, RPS8, RPS6, RPL18A, RPL36A, RPLP1, RPL23, RPS23, RPL37A, RPL6, RPL5, RPS17, RPLP0, RPL11, RPL23A, RPL21, RPS3A, RPL12, RPL32, RPS21, RPS24, RPS12, RPL3, RPS9, RPL4, RPL15, RPL9, RPS2, RPL13A, RPL38, RPL22, RPL7A, RPS4X, RPS27A, RPS29, RPL39, RPS27, FAU, RPL35, RPL24, RPL7, RPL8

Column: DataSheet6.xlsx-Supplementary_DataSheet_6-Supplementary_DataSheet_6_The_statistics_of_different_Rpgenes_from_five_other_insects_by_comparing_with_SlRp_genes
Caption: Click here for additional data file
Genes (78): RPL5, RPL36A, RPL21, RPL41, RPL37A, RPL29, RPL7A, RPS2, RPS6, RPS8, RPL39, RPS12, RPL18, RPL3, RPS9, RPS28, FAU, RPS13, RPL13A, RPL22, RPS15A, RPL12, RPL27A, RPL19, RPL17, RPS27A, RPS4X, RPS20, RPSA, RPS10, RPL35, RPL4, RPL36, RPS21, RPL35A, RPS24, RPS17, RPL30, RPLP2, RPL26, RPL34, RPL15, RPL10A, RPL38, RPS3, RPL6, RPL7, RPL13, RPL11, RPL32, RPS15, RPL8, RPL27, UBA52, RPS25, RPS23, RPL24, RPL18A, RPL28, RPS5, RPL10, RPS16, RPL37, RPS19, RPS26, RPLP0, RPS29, RPS11, RPS18, RPS14, RPS27, RPS7, RPL31, RPL14, RPLP1, RPS3A, RPL23, RPL9
